Paper: PMC10187631
Source: Rummagene, which extracts columns of genes from supplementary tables. Genes are given as human symbols even where the study used another organism, and not in the table's order.

Column: hae-16-e011677-s001.docx-1-Gene
Genes (423): KIFAP3, ARFGEF3, NONO, DNAAF9, COL14A1, PALMD, CDC42BPA, FSHB, CPNE3, MICAL2, GULP1, SEC24D, HYCC1, ATP2B4, PHEX, ADAMTS6, PTP4A3, ALCAM, TPK1, THSD7A, LZTS1, DSTN, UBE2H, PRKACB, SRL, PHACTR1, CYYR1, RIN2, CACNA2D1, CLK1, MAMDC2, EPHA4, PHACTR2, RABGEF1, NID2, YWHAZ, PDGFD, MAP3K5, CDIN1, FGD6, NES, SLCO3A1, MITF, ACAP2, BACH2, PTDSS1, GPAT3, ARHGEF12, LCORL, MBOAT2, LTBP1, KCNH2, FRAS1, LRRFIP2, PDS5B, CCND2, MCC, ROBO2, SEPTIN7, PTPN9, PLPP1, NECTIN3, GRIA1, PLEKHA1, TNNC1, GALNT13, FYN, EYA4, DPYSL3, CDH18, PROS1, IGF2BP2, OLR1, DZIP3, PREPL, SLC9A9, TNPO1, TENT5A, MDFIC, TNNT1, APBB2, ENTREP1, TUSC3, VCL, TPM2, SCN3B, SYT14, CSPP1, COL4A5, PLS3, CNTN3, CREB5, ZNF608, SGMS1, DKK3, STXBP5L, TTC3, BTBD1, CERS6, SPRED2, PAG1, ADAMTS19, RNF115, ATP2C1, STK38L, PAM, SH3PXD2A, NCAM1, QKI, AMMECR1, DNAJB4, TECRL, ARID5B, ACTN2, TERB1, KCNJ5, TBL1XR1, LIMCH1, ATP1B1, MAGI1, ST3GAL6, PIK3R3, ITGAV, ROCK2, ADAMTS20, FGF1, TENM2, NDST3, ITGB1, UACA, CTSC, MKLN1, ACTC1, KLHL32, FAR2, AIG1, RNF180, NEK6, MAPRE2, SLC38A2, MYO1B, EPB41L3, ARHGAP21, ATP11C, TGM2, RASSF3, MAP3K20, PPP1R14C, BZW2, CYP20A1, MTSS1, FBN2, ANGPT1, MAST4, CDH8, CYFIP2, FANCC, PLCL1, AKAP9, XPC, CCBE1, TNIK, FAT4, NRAP, LDLRAD3, LMCD1, PEAK1, CCN2, MAML3, ANKRD1, SIK3, EML4, ARHGAP31, TSEN2, FRMD4B, RASSF4, NPSR1, CRACD, AOPEP, SUN2, AHI1, RTN4, TIAM2, ZBTB20, XPR1, FAM151A, LMO7, SORBS2, INPP4B, MAP4K3, PTK2B, SLC35F5, MGST1, DLGAP4, DCP1B, TPM1, ARHGAP26, ADGRD1, LPL, MGMT, TMEM65, STX6, NF1, CSRP3, STX12, RYR2, ITGA9, ADAMTSL1, CAV1, LHFPL2, SRSF10, CDK6, MLLT3, SLC44A5, IL34, SEPTIN11, NMNAT2, CLIP1, TOPAZ1, DES, ARHGAP18, C12orf75, TACR1, NEBL, ETV1, ATRX, FRMD4A, MAP1B, EFR3B, CTNND1, FRZB, GRAMD1B, MYL2, KLHL3, LRRTM3, CNKSR2, THRB, SULF2, PDE4B, MBOAT1, FLRT2, NREP, DPT, CALD1, RHOBTB1, SERPINB2, ZBTB16, MCU, ITPRID2, GASK1B, TPT1, INPP5F, HDGFL3, NCOA3, XIRP2, ITGA5, PDE7A, SLCO6A1, UST, LAMC1, CDC14A, HSPB1, MICU1, VDAC3, STXBP6, NPNT, MTARC2, IL6ST, SIK2, ACO2, DSC3, HECW2, ASCC3, DOCK4, MYBPC3, ARHGEF2, RAB3GAP1, PPARGC1B, CREB3L2, CD44, PTPN12, MAGI3, ATP6V0A1, KCNJ13, TANC2, SLC41A1, ACVR1, FKBP5, CADM1, TRIM54, DLC1, SLMAP, TRIM2, HS3ST5, ANTXR2, DAPK2, ACTA1, NLK, PPP1R9A, MAP7, STOX1, LGR4, SIPA1L2, TMTC2, CCDC85A, GABRB1, ZC2HC1A, USP25, GATA6, GIPC2, NAALAD2, TSC22D2, R3HDM1, NRXN3, RASSF8, SLC38A1, NPPB, PLD1, NDRG4, RUNX1T1, TSC22D1, PTGER3, PTPRK, STRIP2, PDE7B, RERG, KIF26B, NHSL1, MEF2C, TMEM144, KCNT2, OSBPL5, SMARCA2, RCAN1, DAAM1, ATP13A3, ADCYAP1R1, GRIP2, ZNF462, PPP3CC, EXT1, CAMK2A, ZNF106, ADRA1A, TGFB2, GREB1L, PRR16, MYO9A, FIGN, STRADB, ITGB8, LAMA4, MID1, SH3PXD2B, CBLB, KDSR, RGS6, SSBP2, RGS7BP, RNF144B, RYBP, STK10, NCKAP1, MTMR3, CHRM2, TSPAN12, MAML2, TRPS1, DYNLT5, P3H2, DAPK1, GRIA4, RNF150, NID1, PDLIM3, CHSY1, TP63, KIF13A, PLA2G7, ADAMTS3, ERBIN, STC2, ATP8B1, VEGFA, HDAC9, EPB41L5, EFNA5, SLC6A6, SLC39A10, DPY19L1, SPMIP11, ROR1, HIP1, SIPA1L1, LHFPL6, ACSS1, PPFIBP1, SPRED1, NAALADL2, FAM13C, RBMS1, LDHB, PRKG1, HEY2, CEP126, NFIB, MYOT, GYG1, PHC3, MACROD1, NXN, ROBO1, HERC4, CAVIN2, LMNTD1, CDH9, WWC1, FNDC3B, SYNPO2, GABRA4, CD47, ARHGAP24, MYOZ2
